Paper: PMC11924161
Source: Rummagene, which extracts columns of genes from supplementary tables. Genes are given as human symbols even where the study used another organism, and not in the table's order.

Column: CPT-117-1017-s001.pdf-1-Unnamed_0
Genes (14): G6PD, DPYD, NUDT15, CYP4F2, CYP2C9, CYP3A5, SLCO1B1, CYP2C19, TPMT, UGT1A1, CYP2D6, CYP3A4, CYP2C8, CYP2B6
